Paper: PMC9391551
Gene lists read by software from the paper's tables and supplementary files (Rummagene). Names were converted to human gene symbols, whatever the organism studied; row order is not kept.

Column: 12672_2022_541_MOESM1_ESM.docx-4-Gene_Name
Caption: Additional file1: Figure S1. Effect of LH on the cell viability in different cancer lines and the REL of the differential up-genes regulated by LH. A OD of different cancer cells treated with different concentrations of LH [13]. B OD of CNE2 cells treated with different concentrations of 5-Fu in no LH medium (LH: 0 μg/ml) and in LH medium (LH: 200 μg/ml). C REL of the targeted differential genes upregulated by LH [13]. Figure S2 Top ten cell components, biological pathways and molecular functions significantly enriched in LH + DDP group. A Upgene-Sig-Go. B Downgene-Sig-Go. C Upgene_Sig_GoEnrichment. D Downgene_Sig_GoEnrichment. Table S1 Apoptotic pathways significantly modulated by the upregulated differential genes. Table S2 Apoptotic pathways significantly modulated by the downregulated differential genes. Table S3 Signaling pathways significantly regulated by up-genes in KEGG enrichment. Table S4 Signaling pathways significantly regulated by down-genes in KEGG enrichment. Table S5 Primer sequences used for RT–qPCR assay. (DOCX 593 KB)
Genes (7): PI3, SFPQ, NCOA5, THBS1, TNFAIP3, LAPTM5, SRSF6
